Paper: PMC9924296 (part 1 of 2)
Source: Rummagene, which extracts columns of genes from supplementary tables. Genes are given as human symbols even where the study used another organism, and not in the table's order.

Column: bcd-21-0050_supp.table_1_suppst1.xlsx-A_115225_eWGS-gene_name; bcd-21-0050_supp.table_1_suppst1.xlsx-A_115225_eWGS-default_gene_name
Caption: Click here for additional data file
Genes (106): ACTN4, AGBL1, AGFG2, BCL11B, BCL2L11, BORA, CACNA1H, CATSPERE, CBFB, CDK5RAP2, CELF2, CHST14, CKS2, COG5, COL7A1, DCUN1D2, DIP2C, DNAJC6, DNMT3A, EIF4H, ELOVL7, ERG, ETV6, EXOC6, FAF2, FAM124B, FAM186A, FECH, FHAD1, FLT3, FRMD3, FUT8, GAS2, GRIK1, GSK3B, IFNLR1, KIAA0586, KIAA1217, KIAA1958, KIF26B, KLC1, KLF12, KRTAP21-2, LMAN2L, LRAT, LRBA, M1AP, MAP1LC3B2, MCM10, MED27, MGAT4C, MKLN1, MTFR1, MYLK, MZT1, NCOA1, NDUFAF2, NELL2, NIPSNAP3B, ODAD4, OPN5, OR5C1, P2RY6, PAK2, PDGFC, PHAF1, PHF14, PIGX, PIK3C2A, PIP4K2A, PLCL2, PRPF18, PSMD14, PTK2B, RAP1B, RP9, RPRD1A, RPS6KA2, RPS6KC1, RPS6KL1, RUNX1, SCFD1, SDE2, SH3RF2, SLC24A3, SMO, SNPH, SNRPN, SPOCD1, STAT3, STT3B, SYT13, TBP, TCF3, TMCC1, TULP4, UNC5D, WIPF2, WT1, WWOX, XRCC4, ZAN, ZBTB20, ZNF226, ZNF347, ZNF717

Column: bcd-21-0050_supp.table_1_suppst1.xlsx-A_115225_eWGS-ensembl_gene_id
Caption: Click here for additional data file
Genes (104): ACTN4, AGFG2, BCL11B, BCL2L11, BORA, CACNA1H, CATSPERE, CBFB, CDK5RAP2, CELF2, CHST14, CKS2, COG5, COL7A1, DCUN1D2, DIP2C, DNAJC6, DNMT3A, EIF4H, ELOVL7, ERG, ETV6, EXOC6, FAF2, FAM124B, FAM186A, FECH, FHAD1, FLT3, FRMD3, FUT8, GAS2, GRIK1, GSK3B, IFNLR1, KIAA0586, KIAA1217, KIAA1958, KIF26B, KLC1, KLF12, KRTAP21-2, LMAN2L, LRAT, LRBA, M1AP, MCM10, MED27, MGAT4C, MKLN1, MTFR1, MYLK, MZT1, NCOA1, NDUFAF2, NELL2, NIPSNAP3B, ODAD4, OPN5, OR5C1, P2RY6, PAK2, PDGFC, PHAF1, PHF14, PIGX, PIK3C2A, PIP4K2A, PLCL2, PRPF18, PSMD14, PTK2B, RAP1B, RP9, RPRD1A, RPS6KA2, RPS6KC1, RPS6KL1, RUNX1, SCFD1, SDE2, SH3RF2, SLC24A3, SMO, SNPH, SNRPN, SPOCD1, STAT3, STT3B, SYT13, TBP, TCF3, TMCC1, TULP4, UNC5D, WIPF2, WT1, WWOX, XRCC4, ZAN, ZBTB20, ZNF226, ZNF347, ZNF717

Column: bcd-21-0050_supp.table_1_suppst1.xlsx-B_220882_t1_t4_eWGS-gene_name
Caption: Click here for additional data file
Genes (391): ABO, ACOT9, ACVR2A, ADAMTS14, ADAMTS2, ADGRG5, ADM2, ADNP, AGFG2, ALCAM, ANGPT1, ANKRD44, ANO9, APPL1, ARFGEF1, ARHGAP36, ARID3B, ASPN, ASXL1, ATF7IP2, ATP11C, ATP2A2, ATP2B1, AUTS2, BBS9, BEST1, BMP1, BMPR2, BTBD1, BTBD9, C12orf75, C1GALT1, CACNA1C, CADM2, CBFA2T2, CCDC102A, CCDC181, CCNY, CDC27, CDH23, CDK14, CEBPA, CEP70, CEP72, CERS6, CETN3, CHCHD6, CHD7, CHRM5, CHST15, CLASRP, CLSTN2, CNOT12, COL12A1, COL4A4, COX10, CPPED1, CREBBP, CROCC, CSDE1, CST5, CWC27, CWF19L1, CYBRD1, CYTH3, DACH1, DACH2, DCC, DCX, DENND1A, DGKH, DICER1, DIP2C, DNAH14, DNM3, DNMT3A, DPY19L2, DRAM1, DST, E2F2, EDC3, EGFLAM, ELOVL5, ELP4, EPHA8, EPHB1, ERBB4, ERGIC1, EXOC4, FAF1, FAHD2B, FAM171A1, FAM184B, FAM227A, FBN2, FBXO11, FCF1, FGGY, FHDC1, FILIP1L, FIP1L1, FLT3LG, FNIP2, FOCAD, FOXN3, FRG1, FRMD3, FSTL3, FURIN, FXYD6-FXYD2, GABRB1, GABRR1, GAK, GAL3ST2, GATAD2A, GEMIN2, GFOD1, GK5, GLMP, GMPS, GPR19, GRIK4, GUCA1A, GXYLT1, HIP1R, HLCS, HMGCL, HNF1B, HOXB5, HPS3, HSD11B2, HSPA14, IDE, IDH2, IFFO2, IFI16, IMMP2L, INPP4A, INPP4B, INTS7, IRAG1, ITIH2, ITPKB, ITPR1, ITPR2, JMJD1C, KANTR, KCNAB2, KCNIP4, KCNK5, KDM2B, KDM5C, KHSRP, KIAA1328, KIF16B, KIFAP3, KLF12, KLHDC10, KRR1, L3MBTL1, L3MBTL4, LAMA2, LCOR, LGALS3BP, LIPA, LMBR1, LMNB1, LMO7, LRBA, LRP1B, LRRC37A, LY75, LYPD5, MAF, MAGED4, MAML3, MAP1A, MAP3K15, MCM6, MED13, MED13L, MED26, MEGF8, METTL16, MGLL, MGST3, MMS22L, MNS1, MR1, MRGPRD, MRTFB, MSI2, MSRB3, MUC4, MYH10, MYO15A, MYO1E, MYOF, NACC2, NALF1, NCK2, NDRG3, NDUFS7, NEK10, NHEJ1, NKRF, NMD3, NPM1, NR1H2, NRAS, NT5C1B-RDH14, NUP160, NUTM2A, NVL, NXF3, OPA3, OR4M1, OSCP1, OTUD6B, OXCT1, PACS1, PAM, PBLD, PCDHA11, PDCD10, PDE4B, PDS5B, PDSS2, PDZD2, PHC2, PHEX, PHF11, PHLDB3, PIP5K1B, PIWIL4, PKN1, PLA2G6, PLK4, POLI, POR, PPFIA3, PPIP5K2, PPME1, PRICKLE2, PRKAR1B, PRKCZ, PRR16, PTAFR, PTDSS2, QTMAN, RAB11A, RAB27A, RABGAP1L, RAI1, RASA1, RASSF2, RBM19, RBMS1, RFX1, RGN, RGS12, RGS17, RHBDD1, RIC1, RLF, RNASE9, RNF130, RNF175, RPL30, RPL37A, RRM2, RTN3, RUFY2, RXRB, RXYLT1, SCAPER, SCML2, SCRG1, SEL1L2, SESN1, SFI1, SFMBT1, SFT2D2, SGO2, SGPL1, SH3BGRL2, SH3KBP1, SIGLEC10, SKAP1, SKI, SLC12A7, SLC23A1, SLC25A36, SLC38A7, SLC39A11, SLC44A2, SLC45A3, SLC9A6, SLFN12, SLITRK4, SMARCD3, SNX12, SNX27, SNX8, SP100, SPAG1, SPATA17, SPOCK2, SRGAP2, ST3GAL3, ST7, STAP2, STARD5, STON1-GTF2A1L, STX8, SUCLG2, SUPT20H, SYCP2, SYNE1, TAF4, TAFA2, TAPBP, TARBP1, TCF12, TCF7L1, TG, THEMIS, TIAL1, TMC1, TMEM106A, TMEM117, TMEM131, TMOD1, TMOD2, TNFRSF11A, TNMD, TOGARAM2, TPK1, TRAF3, TRAP1, TRIM6-TRIM34, TRIM9, TRIP4, TRMT9B, TRPM5, TRRAP, TSR1, TTLL5, TTN, TULP3, TXNL1, UAP1, UBE2Q2, UBE2Z, UBP1, UBTD2, UBXN7, UGGT1, URGCP, USP31, USP32, USP34, VAV2, VCF1, VIP, WDFY4, WDR41, WDR43, WIPF1, WRNIP1, XYLT1, ZC3H12B, ZCCHC12, ZCCHC7, ZDHHC21, ZDHHC9, ZFAND3, ZFHX3, ZMPSTE24, ZMYM4, ZNF236, ZNF385D, ZNF546, ZNF559-ZNF177, ZNF609, ZNF648, ZNF710, ZNF81, ZNF823, ZNF875, ZYX

Column: bcd-21-0050_supp.table_1_suppst1.xlsx-B_220882_t1_t4_eWGS-default_gene_name
Caption: Click here for additional data file
Genes (390): ABO, ACOT9, ACVR2A, ADAMTS14, ADAMTS2, ADGRG5, ADM2, ADNP, AGFG2, ALCAM, ANGPT1, ANKRD44, ANO9, APPL1, ARFGEF1, ARHGAP36, ARID3B, ASPN, ASXL1, ATF7IP2, ATP11C, ATP2A2, ATP2B1, AUTS2, BBS9, BEST1, BMP1, BMPR2, BTBD1, BTBD9, C12orf75, C1GALT1, CACNA1C, CADM2, CBFA2T2, CCDC102A, CCDC181, CCNY, CDC27, CDH23, CDK14, CEBPA, CEP70, CEP72, CERS6, CETN3, CHCHD6, CHD7, CHRM5, CHST15, CLASRP, CLSTN2, CNOT12, COL12A1, COL4A4, COX10, CPPED1, CREBBP, CROCC, CSDE1, CST5, CWC27, CWF19L1, CYBRD1, CYTH3, DACH1, DACH2, DCC, DCX, DENND1A, DGKH, DICER1, DIP2C, DNAH14, DNM3, DNMT3A, DPY19L2, DRAM1, DST, E2F2, EDC3, EGFLAM, ELOVL5, ELP4, EPHA8, EPHB1, ERBB4, ERGIC1, EXOC4, FAF1, FAHD2B, FAM171A1, FAM184B, FAM227A, FBN2, FBXO11, FCF1, FGGY, FHDC1, FILIP1L, FIP1L1, FLT3LG, FNIP2, FOCAD, FOXN3, FRG1, FRMD3, FSTL3, FURIN, FXYD6-FXYD2, GABRB1, GABRR1, GAK, GAL3ST2, GATAD2A, GEMIN2, GFOD1, GK5, GLMP, GMPS, GPR19, GRIK4, GUCA1A, GXYLT1, HIP1R, HLCS, HMGCL, HNF1B, HOXB5, HPS3, HSD11B2, HSPA14, IDE, IDH2, IFFO2, IFI16, IMMP2L, INPP4A, INPP4B, INTS7, IRAG1, ITIH2, ITPKB, ITPR1, ITPR2, JMJD1C, KCNAB2, KCNIP4, KCNK5, KDM2B, KDM5C, KHSRP, KIAA1328, KIF16B, KIFAP3, KLF12, KLHDC10, KRR1, L3MBTL1, L3MBTL4, LAMA2, LCOR, LGALS3BP, LIPA, LMBR1, LMNB1, LMO7, LRBA, LRP1B, LRRC37A, LY75, LYPD5, MAF, MAGED4, MAML3, MAP1A, MAP3K15, MCM6, MED13, MED13L, MED26, MEGF8, METTL16, MGLL, MGST3, MMS22L, MNS1, MR1, MRGPRD, MRTFB, MSI2, MSRB3, MUC4, MYH10, MYO15A, MYO1E, MYOF, NACC2, NALF1, NCK2, NDRG3, NDUFS7, NEK10, NHEJ1, NKRF, NMD3, NPM1, NR1H2, NRAS, NT5C1B-RDH14, NUP160, NUTM2A, NVL, NXF3, OPA3, OR4M1, OSCP1, OTUD6B, OXCT1, PACS1, PAM, PBLD, PCDHA11, PDCD10, PDE4B, PDS5B, PDSS2, PDZD2, PHC2, PHEX, PHF11, PHLDB3, PIP5K1B, PIWIL4, PKN1, PLA2G6, PLK4, POLI, POR, PPFIA3, PPIP5K2, PPME1, PRICKLE2, PRKAR1B, PRKCZ, PRR16, PTAFR, PTDSS2, QTMAN, RAB11A, RAB27A, RABGAP1L, RAI1, RASA1, RASSF2, RBM19, RBMS1, RFX1, RGN, RGS12, RGS17, RHBDD1, RIC1, RLF, RNASE9, RNF130, RNF175, RPL30, RPL37A, RRM2, RTN3, RUFY2, RXRB, RXYLT1, SCAPER, SCML2, SCRG1, SEL1L2, SESN1, SFI1, SFMBT1, SFT2D2, SGO2, SGPL1, SH3BGRL2, SH3KBP1, SIGLEC10, SKAP1, SKI, SLC12A7, SLC23A1, SLC25A36, SLC38A7, SLC39A11, SLC44A2, SLC45A3, SLC9A6, SLFN12, SLITRK4, SMARCD3, SNX12, SNX27, SNX8, SP100, SPAG1, SPATA17, SPOCK2, SRGAP2, ST3GAL3, ST7, STAP2, STARD5, STON1-GTF2A1L, STX8, SUCLG2, SUPT20H, SYCP2, SYNE1, TAF4, TAFA2, TAPBP, TARBP1, TCF12, TCF7L1, TG, THEMIS, TIAL1, TMC1, TMEM106A, TMEM117, TMEM131, TMOD1, TMOD2, TNFRSF11A, TNMD, TOGARAM2, TPK1, TRAF3, TRAP1, TRIM6-TRIM34, TRIM9, TRIP4, TRMT9B, TRPM5, TRRAP, TSR1, TTLL5, TTN, TULP3, TXNL1, UAP1, UBE2Q2, UBE2Z, UBP1, UBTD2, UBXN7, UGGT1, URGCP, USP31, USP32, USP34, VAV2, VCF1, VIP, WDFY4, WDR41, WDR43, WIPF1, WRNIP1, XYLT1, ZC3H12B, ZCCHC12, ZCCHC7, ZDHHC21, ZDHHC9, ZFAND3, ZFHX3, ZMPSTE24, ZMYM4, ZNF177, ZNF236, ZNF385D, ZNF546, ZNF609, ZNF648, ZNF710, ZNF81, ZNF823, ZNF875, ZYX

Column: bcd-21-0050_supp.table_1_suppst1.xlsx-B_220882_t1_t4_eWGS-ensembl_gene_id
Caption: Click here for additional data file
Genes (389): ABO, ACOT9, ACVR2A, ADAMTS14, ADAMTS2, ADGRG5, ADM2, ADNP, AGFG2, ALCAM, ANGPT1, ANKRD44, ANO9, APPL1, ARFGEF1, ARHGAP36, ARID3B, ASPN, ASXL1, ATF7IP2, ATP11C, ATP2A2, ATP2B1, AUTS2, BBS9, BEST1, BMP1, BMPR2, BTBD1, BTBD9, C12orf75, C1GALT1, CACNA1C, CADM2, CBFA2T2, CCDC102A, CCDC181, CCNY, CDC27, CDH23, CDK14, CEBPA, CEP70, CEP72, CERS6, CETN3, CHCHD6, CHD7, CHRM5, CHST15, CLASRP, CLSTN2, CNOT12, COL12A1, COL4A4, COX10, CPPED1, CREBBP, CROCC, CSDE1, CST5, CWC27, CWF19L1, CYBRD1, CYTH3, DACH2, DCC, DCX, DENND1A, DGKH, DICER1, DIP2C, DNAH14, DNM3, DNMT3A, DPY19L2, DRAM1, DST, E2F2, EDC3, EGFLAM, ELOVL5, ELP4, EPHA8, EPHB1, ERBB4, ERGIC1, EXOC4, FAF1, FAHD2B, FAM171A1, FAM184B, FAM227A, FBN2, FBXO11, FCF1, FGGY, FHDC1, FILIP1L, FIP1L1, FLT3LG, FNIP2, FOCAD, FOXN3, FRG1, FRMD3, FSTL3, FURIN, FXYD6-FXYD2, GABRB1, GABRR1, GAK, GAL3ST2, GATAD2A, GEMIN2, GFOD1, GK5, GLMP, GMPS, GPR19, GRIK4, GUCA1A, GXYLT1, HIP1R, HLCS, HMGCL, HOXB5, HPS3, HSD11B2, HSPA14, IDE, IDH2, IFFO2, IFI16, IMMP2L, INPP4A, INPP4B, INTS7, IRAG1, ITIH2, ITPKB, ITPR1, ITPR2, JMJD1C, KANTR, KCNAB2, KCNIP4, KCNK5, KDM2B, KDM5C, KHSRP, KIAA1328, KIF16B, KIFAP3, KLF12, KLHDC10, KRR1, L3MBTL1, L3MBTL4, LAMA2, LCOR, LGALS3BP, LIPA, LMBR1, LMNB1, LMO7, LRBA, LRP1B, LRRC37A, LY75, LYPD5, MAF, MAGED4, MAML3, MAP1A, MAP3K15, MARCHF7, MARCHF8, MCM6, MED13, MED13L, MED26, MEGF8, METTL16, MGLL, MGST3, MMS22L, MNS1, MR1, MRGPRD, MRTFB, MSI2, MSRB3, MUC4, MYH10, MYO15A, MYO1E, MYOF, NACC2, NALF1, NCK2, NDRG3, NDUFS7, NEK10, NHEJ1, NKRF, NMD3, NPM1, NR1H2, NRAS, NT5C1B-RDH14, NUP160, NUTM2A, NVL, NXF3, OPA3, OR4M1, OSCP1, OTUD6B, OXCT1, PACS1, PAM, PBLD, PCDHA11, PDCD10, PDE4B, PDS5B, PDSS2, PDZD2, PHC2, PHEX, PHF11, PHLDB3, PIP5K1B, PIWIL4, PKN1, PLA2G6, PLK4, POLI, POR, PPFIA3, PPIP5K2, PPME1, PRICKLE2, PRKAR1B, PRKCZ, PRR16, PTAFR, PTDSS2, QTMAN, RAB11A, RAB27A, RABGAP1L, RAI1, RASA1, RASSF2, RBM19, RBMS1, RFX1, RGN, RGS12, RGS17, RHBDD1, RIC1, RLF, RNASE9, RNF130, RNF175, RPL30, RPL37A, RTN3, RUFY2, RXRB, RXYLT1, SCAPER, SCML2, SCRG1, SEL1L2, SESN1, SFI1, SFMBT1, SFT2D2, SGO2, SGPL1, SH3BGRL2, SH3KBP1, SIGLEC10, SKAP1, SKI, SLC12A7, SLC23A1, SLC25A36, SLC38A7, SLC39A11, SLC44A2, SLC45A3, SLC9A6, SLFN12, SLITRK4, SMARCD3, SNX12, SNX27, SNX8, SP100, SPAG1, SPATA17, SPOCK2, ST3GAL3, ST7, STAP2, STARD5, STON1-GTF2A1L, STX8, SUCLG2, SUPT20H, SYCP2, SYNE1, TAF4, TAFA2, TAPBP, TARBP1, TCF12, TCF7L1, TG, THEMIS, TIAL1, TMC1, TMEM106A, TMEM117, TMEM131, TMOD1, TMOD2, TNFRSF11A, TNMD, TOGARAM2, TPK1, TRAF3, TRAP1, TRIM6-TRIM34, TRIM9, TRIP4, TRMT9B, TRPM5, TRRAP, TSR1, TTLL5, TTN, TULP3, TXNL1, UAP1, UBE2Q2, UBE2Z, UBP1, UBTD2, UBXN7, UGGT1, URGCP, USP31, USP32, USP34, VAV2, VCF1, VIP, WDFY4, WDR41, WDR43, WIPF1, WRNIP1, XYLT1, ZC3H12B, ZCCHC12, ZCCHC7, ZDHHC21, ZDHHC9, ZFAND3, ZFHX3, ZMPSTE24, ZMYM4, ZNF236, ZNF385D, ZNF546, ZNF559-ZNF177, ZNF609, ZNF648, ZNF710, ZNF81, ZNF823, ZNF875, ZYX

Column: bcd-21-0050_supp.table_1_suppst1.xlsx-C_220882_5_timepoints_eWGS-gene
Caption: Click here for additional data file
Genes (1068): AADACL2, ABCA13, ABO, ABTB3, ACE, ACOT9, ACOXL, ACP6, ACVR2A, ADAM22, ADAM23, ADAMTS1, ADAMTS12, ADAMTS14, ADAMTS2, ADAMTS20, ADAMTSL1, ADAMTSL3, ADCY8, ADGRB3, ADGRF5, ADGRG4, ADGRL2, ADM2, ADRA1A, AEBP2, AGBL1, AGBL4, AGFG2, AGTPBP1, AIPL1, AJAP1, AK5, AKAP13, AKAP7, AKT3, ALCAM, ALG14, ALPL, AMER1, ANGPT1, ANKFN1, ANKIB1, ANKRD30B, ANKRD36, ANKRD62, ANKS1B, ANO2, ANO9, ANTXR1, ANXA13, AP3B2, API5, APPL1, ARFGEF1, ARHGAP15, ARHGAP31, ARHGAP36, ARHGAP44, ARHGAP6, ARHGEF28, ARHGEF35, ARHGEF9, ARID3B, ARMH4, ARNT2, ASAP2, ASPN, ASS1, ASTN1, ASTN2, ASXL1, ATAD3C, ATG5, ATIC, ATP10B, ATP11B, ATP11C, ATP1B4, ATP2A2, ATP2B1, ATP2B3, ATP5F1A, ATP8A2, ATP9B, ATRNL1, ATRX, ATXN1, AUTS2, AWAT2, AXDND1, BAIAP3, BANK1, BARD1, BBS9, BCAS1, BCLAF1, BEGAIN, BEST1, BLK, BMP1, BMPR1B, BMPR2, BRD3, BTBD9, BTNL9, C10orf120, C12orf75, C13orf42, C14orf93, C18orf21, C1GALT1, C4orf17, C5orf47, C7, CA10, CACNA1A, CACNA1C, CACNA1E, CACNA2D3, CACNB2, CACNG1, CACNG5, CACUL1, CAD, CADM2, CADPS, CALCRL, CALD1, CALN1, CAMK2B, CARD19, CARHSP1, CARMIL1, CASQ1, CATSPERB, CBFA2T2, CC2D2B, CCBE1, CCDC102A, CCDC102B, CCDC178, CCDC181, CCDC190, CCDC39, CCT3, CCT6B, CD70, CDC27, CDCA7, CDH18, CDH23, CDH4, CDK14, CEBPA, CELF4, CEP128, CEP295, CEP72, CERS6, CETN3, CFAP300, CFAP77, CFI, CHCHD3, CHD7, CHIT1, CHODL, CHRM5, CHRNA9, CHST15, CKAP4, CLASRP, CLEC6A, CLIC6, CLSTN2, CLVS1, CMKLR1, CNBD1, CNKSR2, CNOT10, CNPY1, CNTN4, CNTN5, CNTN6, CNTNAP2, COG7, COL12A1, COL13A1, COL22A1, COL23A1, COL3A1, COL4A2, COL4A4, COLEC10, COPZ2, COX10, CP, CPEB3, CPNE4, CPPED1, CRACDL, CRISP1, CROCC, CRYAA, CSDE1, CSMD2, CSMD3, CSNK2A2IP, CST5, CTBP2, CTNNA2, CTNNA3, CTNND2, CUL4A, CUL5, CWC27, CXorf49, CYB5R4, CYBRD1, CYSTM1, CYTH3, DAB1, DACH1, DACH2, DAPK2, DAPL1, DCC, DCDC1, DCLK1, DCUN1D4, DCX, DDAH1, DGKB, DGKI, DGLUCY, DIAPH2, DIP2C, DIPK2A, DLG2, DLGAP1, DLGAP3, DMD, DMRT1, DMRT2, DNAH5, DNAJC11, DNM3, DNMT3A, DOCK3, DPP10, DPP6, DPY19L2, DPYSL5, DRAM1, DSCAM, DST, DUS3L, DUSP16, DUSP9, DYDC1, E2F2, EBF1, EDA2R, EDC3, EFHC2, EFL1, EGFLAM, EGR2, EIF2B3, EIF5A2, ELAVL2, ELAVL4, ELL, ELOVL5, ELP4, EML1, EML6, EMP2, ENAH, ENG, ENOX1, ENTREP2, EPB41L2, EPHA6, EPHA8, EPHB1, EPHB2, EPM2A, EPX, ERBB4, ERC2, ERGIC1, ESRRG, ESX1, EXT1, EYA1, EYS, FABP12, FAF1, FAM133A, FAM171A1, FAM184B, FAM220A, FAM227A, FAM47C, FAM81A, FAM89A, FAM8A1, FANK1, FARP1, FAT3, FBN2, FBXL7, FBXO11, FBXO36, FBXW10, FCF1, FER, FER1L5, FER1L6, FGF12, FGF13, FGF9, FGFR2, FGGY, FHDC1, FHIT, FIGN, FILIP1L, FIP1L1, FLNC, FLT3LG, FLVCR2, FMN2, FNIP2, FOCAD, FOXN3, FREM1, FREM2, FRK, FRMD3, FRMD4A, FRMD5, FRMPD2, FRMPD4, FSTL3, FSTL5, FURIN, FXYD6-FXYD2, GABBR2, GABRB1, GABRB2, GABRQ, GABRR1, GAK, GAL3ST2, GALNTL6, GCH1, GCLM, GDF5, GFOD1, GFRA1, GGT1, GGTLC1, GH2, GINS3, GIPC1, GIT2, GJB6, GK5, GLI2, GLI3, GLIS3, GLMP, GMPS, GNA14, GNE, GOSR1, GPC5, GPC6, GPHN, GPR19, GPT2, GREB1L, GRID1, GRID2, GRIK2, GRIK4, GRIN2A, GRINA, GRM1, GRM3, GRTP1, GRXCR1, GSG1L, GSG1L2, GUCA1A, GUCY1A2, GUCY1B1, GUCY2C, GULP1, HBE1, HCN1, HERC6, HIP1R, HJV, HLA-DRB1, HLCS, HMCN1, HMGCL, HNF1B, HNRNPLL, HOXC13, HPS3, HPS4, HPSE2, HRH2, HS3ST5, HS6ST3, HSD11B2, HSD17B2, HSPA14, HTR2C, HYAL4, IDE, IDH2, IFI16, IFT56, IGF2R, IGFBPL1, IGIP, IGSF1, IGSF5, IKZF2, IKZF3, IL12B, IL15, IL17B, IL1RAPL1, IL1RAPL2, IL6ST, INPP4A, INPP4B, INSC, INTS7, IQCM, IRX1, ITGBL1, ITIH2, ITK, ITPKB, ITPR1, ITPR2, JMJD1C, JPH1, KANK4, KANTR, KCNA4, KCNAB1, KCNAB2, KCNC2, KCNH1, KCNH5, KCNH7, KCNIP4, KCNJ2, KCNK5, KCNMA1, KCNQ3, KCNS3, KCNT2, KCNU1, KCTD3, KDM2B, KDM4C, KDM5C, KHDRBS3, KHSRP, KIAA1217, KIAA1328, KIAA1671, KIF16B, KIF21A, KIF27, KIFAP3, KIRREL3, KITLG, KLB, KLF12, KLHL1, KRR1, KRT9, KRTAP20-2, KRTAP26-1, KRTAP6-1, KSR2, L3MBTL1, L3MBTL4, LAMA1, LAMA2, LAMA3, LAMP1, LAMP3, LCE2B, LCOR, LDB2, LGALS3BP, LHFPL1, LHFPL4, LIPA, LIPC, LMBR1, LMO7, LONRF2, LRBA, LRFN2, LRFN5, LRP1B, LRRC37A, LRRC4C, LRRC7, LRRC72, LSAMP, LY75, LYPD5, LYRM9, LYVE1, LZTFL1, MACF1, MACROD2, MAD1L1, MAF, MAGED4, MAGI1, MAGI2, MAGI3, MAML3, MAOA, MAP1A, MAP2, MAP3K15, MAPK4, MASP1, MBTPS2, MCCC2, MCHR2, MCM6, MED12L, MED13, MEGF8, MEPCE, METTL16, MGAT4C, MGLL, MGST3, MIB1, MICAL3, MKRN3, MNS1, MOGAT1, MORC1, MPHOSPH6, MR1, MRGPRD, MRGPRF, MROH2B, MRPL46, MRTFB, MSH2, MSI2, MSR1, MSRA, MSRB3, MUC2, MUSK, MYEOV, MYH10, MYH14, MYO15A, MYO16, MYO1E, MYO3B, MYOF, NAA25, NAALADL2, NACC2, NAF1, NALF1, NAV3, NBDY, NBEA, NBPF14, NCAM2, NCK2, NCKAP5, NDRG3, NDUFB6, NDUFS7, NEK10, NFASC, NHEJ1, NHS, NKAIN3, NKRF, NLRP4, NMD3, NOC3L, NONO, NOTCH2, NOVA1, NOX3, NOX4, NPM1, NPTXR, NR1H2, NR1H4, NRAS, NRG1, NRG2, NRG3, NRK, NRXN1, NRXN3, NT5C1B-RDH14, NTM, NTRK2, NUCLEOLIN, NUP210L, NUTM2A, NVL, NXF3, OASL, OCA2, OLFM3, OPA3, OR10R2, OR11G2, OR3A3, OR4C12, OR4C46, OR4M1, OR5B2, OR5D14, OR6C74, OSBPL10, OSCP1, OXCT1, OXR1, PACRG, PACS1, PAH, PAK3, PAK5, PAM, PAPPA, PAPPA2, PASD1, PAX2, PBLD, PBX1, PCDH11X, PCDH7, PCDHA11, PCDHB1, PCSK2, PDCD10, PDCD1LG2, PDE4B, PDE4DIP, PDGFC, PDIA6, PDZD2, PDZRN4, PEMT, PEX5, PGLYRP3, PHACTR1, PHC2, PHEX, PHF11, PHF8, PHKA2, PHLDB3, PID1, PIGL, PIK3C2G, PIP5K1B, PIR, PIWIL4, PKD1L1, PKHD1, PKN1, PKNOX2, PLA2G6, PLAC1, PLCE1, PLCZ1, PLD5, PLEKHA5, PLPPR5, PLXNA2, PNLIP, POGZ, POLL, POR, POTEA, POU2AF2, POU4F2, PPDPFL, PPIC, PPIP5K2, PPM1A, PPME1, PPP2R5C, PPP4R1, PRDM5, PRDM9, PRELID3B, PRICKLE2, PRIM2, PRKAR1B, PRKCZ, PRKG1, PROS1, PRR16, PRR27, PRR3, PRRT4, PRUNE2, PSG8, PTF1A, PTGER4, PTPRD, PTPRN2, PTPRO, PTPRQ, PTPRR, PTPRT, PTPRU, PXDNL, QDPR, QTGAL, QTMAN, RAB11A, RAB27A, RAB28, RALGPS1, RALYL, RAMP1, RANBP17, RAPGEF2, RARB, RASGEF1A, RASSF2, RAVER2, RBFOX1, RBM19, RBM20, RBMS1, RBPJ, RCBTB1, RCOR3, RETREG1, RFFL, RFX1, RGL1, RGMA, RGN, RGS12, RGS17, RGS20, RGS22, RGS6, RHBDD1, RHOQ, RIBC2, RIC1, RIMS1, RIN2, RIOK3, RLF, RNASE9, RNF111, RNF130, RNF175, RNF180, ROBO1, ROBO2, ROPN1, RORA, RPL30, RPL37A, RPS6KC1, RRM2, RRP15, RSPH6A, RTN3, RUFY2, RXYLT1, RYR2, RYR3, SALL2, SASH1, SATL1, SCAI, SCAPER, SCG2, SCML2, SCN10A, SCRG1, SEL1L2, SEMA3C, SERPINI1, SESN1, SETD3, SFI1, SFMBT1, SFT2D2, SGCD, SGO2, SGPL1, SH3BGRL2, SH3KBP1, SHANK2, SHISA9, SHQ1, SHROOM3, SIAE, SIGLEC10, SIGLEC5, SIGLEC8, SIL1, SIM1, SKAP1, SKI, SLC12A7, SLC17A8, SLC20A2, SLC23A1, SLC25A21, SLC25A36, SLC25A37, SLC30A6, SLC30A8, SLC35F1, SLC35F3, SLC35F4, SLC36A3, SLC38A1, SLC38A12, SLC38A7, SLC44A2, SLC44A3, SLC45A3, SLC4A10, SLC6A1, SLC6A18, SLC6A3, SLC9A2, SLC9A6, SLFN12, SLFN12L, SLIT2, SLIT3, SLITRK4, SMARCD3, SMC3, SMIM20, SMOC2, SNAP91, SNTA1, SNTG1, SNTN, SNX19, SNX27, SNX8, SORCS1, SOX13, SOX6, SP100, SPAG1, SPAG16, SPANXN1, SPATA17, SPATA19, SPHKAP, SPOCK1, SPOCK2, SPON1, SPOP, SPTLC2, SRRM4, SSU72L5, STAB2, STARD5, STAT5A, STAU2, STON1-GTF2A1L, STPG2, STT3A, STX8, SUCLG2, SVEP1, SYCP1, SYCP2, SYNE1, SYNPR, SYT10, SYT9, TACR1, TAF3, TAF4, TAFA1, TAFA2, TAPBP, TAT, TBC1D2B, TBC1D5, TBL1XR1, TBX18, TCEANC, TCERG1L, TCF7L1, TDRD5, TECPR2, TECRL, TECTA, TEKT5, TENM2, TENT5A, TEX15, TEX2, TFAP2A, TFAP2D, TFDP3, TGM7, THEMIS, THEMIS2, THSD7B, TLN2, TMC1, TMEM106A, TMEM114, TMEM117, TMEM130, TMEM131, TMEM132C, TMEM132D, TMEM232, TMEM47, TMEM63C, TMOD1, TMOD2, TMPRSS15, TMPRSS6, TNFRSF11A, TNFRSF11B, TNFRSF19, TNKS, TNMD, TNNI1, TOGARAM2, TOX2, TPD52, TPD52L3, TRAF3, TRAP1, TRDN, TRHDE, TRIM51G, TRIM6-TRIM34, TRIM9, TRIP4, TRPC5, TRPC6, TRPM3, TRPM5, TRRAP, TSHZ3, TSKS, TSLP, TSNARE1, TSPAN8, TSPAN9, TTC31, TTC34, TTLL1, TTLL5, TTYH1, TUSC3, TXNL1, UAP1, UBAC2, UBE2A, UBE2Q2, UBE2Z, UBE3D, UBTD2, UBXN7, UGCG, UGGT1, UIMC1, ULK4, UNC13B, UNC13C, UNC5D, UPK2, UQCRFS1, URGCP, USP31, USP32, USP34, UST, VAV2, VDR, VIP, VIPR2, WDFY4, WDR33, WDR41, WDR5, WDR88, WIPF1, WRNIP1, WSCD2, XIAP, XYLT1, YEATS2, YES1, ZBTB43, ZC3H12B, ZCCHC12, ZCCHC7, ZDHHC15, ZDHHC21, ZDHHC9, ZFAND3, ZFHX3, ZMIZ2, ZMPSTE24, ZNF208, ZNF223, ZNF236, ZNF25, ZNF318, ZNF365, ZNF385D, ZNF397, ZNF420, ZNF423, ZNF502, ZNF519, ZNF546, ZNF556, ZNF559-ZNF177, ZNF609, ZNF624, ZNF648, ZNF710, ZNF711, ZNF804B, ZNF81, ZNF823, ZNF875, ZNF99, ZPLD1, ZRANB3

Column: bcd-21-0050_supp.table_1_suppst1.xlsx-D_452198_exome_both_relapses-gene_name; bcd-21-0050_supp.table_1_suppst1.xlsx-D_452198_exome_both_relapses-default_gene_name
Caption: Click here for additional data file
Genes (98): ACOT7, ADPRHL1, ANAPC4, AOC3, ASTN1, BTN2A2, C2CD4A, CACNA2D3, CAMSAP3, CCDC32, CDCP1, CEP128, CEP170B, CFTR, COL18A1, COL4A2, CPS1, CXCL17, DEUP1, DIRAS3, DNMT3A, DYNC2I1, DYSF, EBF1, ECEL1, ELANE, ESCO2, EYA2, FCHO1, FLT3, FOXP1, GGA2, GLI1, GLYATL2, GRIK3, GRIN3A, HSPG2, IDH1, IDH2, IL12B, KDM5B, KIF14, KMT2D, KRT1, L3HYPDH, LAMP3, LMBR1, LZTR1, MACF1, MIB2, MUC19, MZT2A, NDFIP1, NLRP5, NPM1, NTRK2, NTRK3, NUP214, OR2C1, PAN2, PDE4D, POLA2, PSPH, PSRC1, PTPN11, RABGGTB, RARB, RNF157, RPA1, RUNX1, RXFP2, SATB2, SCN8A, SDAD1, SHISAL1, SLC13A2, SLC22A10, SLC4A11, SLC4A4, SLCO3A1, SMAD6, SNRPN, SPAG17, SRCAP, SVEP1, SYTL4, TAF1, TENM3, TEX36, THSD7B, TJP3, TNFRSF10B, TP53, XKR6, XPO4, ZFP36L2, ZFP69, ZNF276

Column: bcd-21-0050_supp.table_1_suppst1.xlsx-D_452198_exome_both_relapses-ensembl_gene_id
Caption: Click here for additional data file
Genes (97): ACOT7, ADPRHL1, ANAPC4, AOC3, ASTN1, BTN2A2, C2CD4A, CACNA2D3, CAMSAP3, CCDC32, CDCP1, CEP128, CEP170B, CFTR, COL18A1, COL4A2, CPS1, CXCL17, DEUP1, DIRAS3, DNMT3A, DYNC2I1, DYSF, EBF1, ECEL1, ELANE, ESCO2, EYA2, FCHO1, FLT3, FOXP1, GGA2, GLI1, GLYATL2, GRIK3, GRIN3A, HSPG2, IDH1, IDH2, IL12B, KDM5B, KIF14, KMT2D, KRT1, L3HYPDH, LAMP3, LMBR1, LZTR1, MACF1, MIB2, MUC19, MZT2A, NDFIP1, NLRP5, NPM1, NTRK2, NTRK3, NUP214, OR2C1, PAN2, PDE4D, POLA2, PSPH, PSRC1, PTPN11, RABGGTB, RARB, RNF157, RPA1, RXFP2, SATB2, SCN8A, SDAD1, SHISAL1, SLC13A2, SLC22A10, SLC4A11, SLC4A4, SLCO3A1, SMAD6, SNRPN, SPAG17, SRCAP, SVEP1, SYTL4, TAF1, TENM3, TEX36, THSD7B, TJP3, TNFRSF10B, TP53, XKR6, XPO4, ZFP36L2, ZFP69, ZNF276

Column: bcd-21-0050_supp.table_1_suppst1.xlsx-E_508084_eWGS-gene_name; bcd-21-0050_supp.table_1_suppst1.xlsx-E_508084_eWGS-default_gene_name; bcd-21-0050_supp.table_1_suppst1.xlsx-E_508084_eWGS-default_gene_name_1
Caption: Click here for additional data file
Genes (133): ABO, ADA2, ADAM22, AKT3, AOAH, AP1S3, ARFGAP3, ATG7, ATP5PO, BCAS3, BDP1, BMP8A, BOD1L1, BPNT1, BRD10, BTBD9, CAMK1D, CCND3, CDH9, CDK13, CDK6, CDKL5, CDS1, CEP120, CIROZ, CNNM2, CTBP1, CYP2W1, DACH1, DENND1A, DERA, DISC1, DLGAP1, DOCK10, DST, DYNC2I1, EHBP1, ELOVL5, ERLIN2, ERP44, EXOC2, FAR1, FARSB, FGD4, FGD6, FOXN3, FOXP1, G3BP1, GABPB1, GAS7, GMCL1, GSE1, HELZ2, HERC4, HHLA2, HNRNPH3, HSDL2, IGHMBP2, IKBKB, IL33R, IPMK, ITGA6, ITPKB, JAKMIP2, KIAA0825, KIF2A, KIN, KLHL2, LAMA2, LGALS9, MACF1, MAP2K5, MAP3K5, MBP, MKLN1, MLC1, MPZL1, MTMR3, MUC5B, NBPF1, NEGR1, NOTCH2, NPRL3, NSD1, OSBPL8, PABPC1, PAQR3, PDS5A, PDZD2, PLEKHM3, PLXDC2, PPP2R5E, PROK2, RABL6, RNF10, RUFY2, SEC24D, SEL1L3, SENP6, SEPHS1, SERGEF, SHOC1, SHOC2, SHTN1, SLC22A15, SLC35F2, SMYD3, SPDL1, SPG7, SRBD1, ST3GAL6, SVIL, TANC2, TBC1D3, TBX1, TCF12, TLE4, TMEM220, TMEM63B, TNRC18, TRPM7, TSHZ2, TXNDC11, UBAP2, UCK1, WDR12, WWP1, WWP2, XXYLT1, ZC3H4, ZFAND3, ZFP69, ZNRF1
